Source: Rummagene, which extracts columns of genes from supplementary tables. Genes are given as human symbols even where the study used another organism, and not in the table's order.

Genes (11): CD99, CD99L2, CDH5, ESAM, ICAM1, ICAM2, JAM2, JAM3, PECAM1, SELE, SELP
Column: 40348_2016_Article_63.nxml--Endothelial_adhesion_molecule
Caption: diminished expression of leukocyte adhesion molecules and production of cytokines at this developmental stage [**2**]  Expression of leukocyte adhesion molecules in neonates and adultsMac-1LFA-1CXCR2CD 18L-selectinE-selectinP-selectinRAGEICAM-1ICAM-2VCAM-1PSGL-1PECAM-1VE-cadherinVLA-4

Genes (5): CD99, CD99L2, CDH5, ESAM, PECAM1
Column: 40348_2016_Article_63.nxml--Endothelial_ligand

Genes (9): CDH5, CXCR2, ICAM1, ICAM2, PECAM1, SELE, SELL, SELP, SELPLG
Column: 40348_2016_Article_63.nxml--Molecule

Paper: PMC5078115
